Source: Rummagene, which extracts columns of genes from supplementary tables. Genes are given as human symbols even where the study used another organism, and not in the table's order.

Genes (29): ADAMTS15, ADCY3, AGT, ANGPTL7, AOC3, CLSTN2, CPE, CRISPLD2, DEPP1, DMD, DUSP4, FAM184A, IGF1, KSR1, LMOD1, NTN1, NTRK2, OTOF, PDE4D, PKDCC, PLXNA4, PTX3, RASD1, RIPOR3, SFRP1, SHC2, SHISAL1, THSD7B, TUBB2B
Column: genes-09-00338.nxml--Gene_ID
Caption: were differentially expressed in the synovium of OA patients with low and high pain (**Table 2**)  List of genes and long noncoding RNAs differentially expressed in synovial tissue of patients with contrast pain phenotypesSDIM1OTOFCPEKIAA1644CLSTN2AOC3KSR1RASD1FAM65CADCY3DUSP4PDE4DANKRD20A4PLXNA4CCL14DMDADAMTS15AGTSHC2SFRP1TUBB2BLMOD1CRISPLD2NTN1PTX3THSD7BC10orf10IGF1NTRK2PKDCCANGPTL7FAM184ARN7SL3RP11-195E2.1

Paper: PMC6070955
